Paper: PMC4676281
Gene lists read by software from the paper's tables and supplementary files (Rummagene). Names were converted to human gene symbols, whatever the organism studied; row order is not kept.

Column: mBio.01499-15.nxml--Gene_product
Caption: were downregulated ≥10-fold in vIL-6-expressing endothelial cells compared to EV-expressing cells are shown in **Table 2**  Endothelial gene products downregulated by vIL-6 ≥10-foldMAFT cell receptor alpha variable 13-2ANO1TNFSF15FSTL5NRG1HTR1DT cell receptor beta constant 2LRRC2MYRIPSHROOM3CNR1CXCR4MMP10CELF2
Genes (13): MMP10, FSTL5, MAF, TNFSF15, LRRC2, NRG1, MYRIP, CELF2, SHROOM3, HTR1D, CNR1, CXCR4, ANO1

Column: mBio.01499-15.nxml--Gene_product_1
Genes (26): KCNAB1, FGL1, PDPN, IL33, NXPE2, FOXJ1, CFI, EGLN3, NAXD, CDH11, PYGL, C1R, TM4SF5, KLRD1, CEACAM1, SOCS3, MAP3K8, ABCA1, CALCA, RAPGEF4, GPC6, HLA-DRB5, MTUS1, FPR3, SPP1, GPR68
